Paper: PMC9297702
Source: Rummagene, which extracts columns of genes from supplementary tables. Genes are given as human symbols even where the study used another organism, and not in the table's order.

Column: SC-013-D2SC02353A-s001.xlsx-Table_S4-Unnamed_1; SC-013-D2SC02353A-s001.xlsx-Table_S5-Unnamed_1; SC-013-D2SC02353A-s001.xlsx-Table_S6-Unnamed_1
Genes (1794): PAK2, CPPED1, DDX18, SRSF10, FH, GALNT6, PRKAA1, GSTK1, TP53I11, TRIM16, RTN4, AP3B1, SEC23IP, ECH1, TRMT6, HSDL2, ENO2, POP1, FBP1, RANGAP1, RPS13, CSDE1, RPA3, RPS24, LARP7, RCN1, PSMC1, KLC1, TWF2, RPL18A, SSRP1, TBCC, PUS1, COPG1, TTC1, TARS2, USP7, CRABP2, SYNCRIP, HMGB2, PNPT1, RMDN1, SART1, RUFY1, NPM1, CAST, DPP9, ELOVL1, MCM5, RPS27A, H2AC21, LUC7L3, NARS1, RPL27, FAM186B, ALDH1B1, RSU1, SPATS2L, LGALS1, HNRNPAB, UGP2, SNRPA, GCLM, SPTAN1, CDIPT, DCAF7, NUP93, CAT, NPEPPS, AP2M1, RPL3, MAGT1, UBE2Z, STIP1, GOSR2, GNG5, COPZ1, CMC1, HEATR6, PPM1G, ATP6V1C1, PTMS, SRP14, VAPB, PPAT, CISD2, ARRB1, AARS1, PSMD13, CSE1L, AIMP1, DYNLL1, AKR1A1, CS, RPL26, PSMB3, LSM3, IFIT1, VDAC3, CERT1, AP1B1, TACO1, SLC35E1, S100A6, MTCH2, COG1, HSPH1, CAPN1, OPA1, BRIX1, AGO2, PMPCA, JPT2, CLU, CLIC1, DNAJC8, MVD, UBA6, XRCC1, ISG15, MT-ND4, PAIP1, IARS1, RAB13, RPS16, TIAL1, NAP1L4, HOOK1, DPP3, ELP3, MRPS23, MYG1, CACYBP, MRPS34, PTRH2, UBE2K, EHD4, PC, BZW1, CIAO1, TMX1, DNAJC10, SNRPA1, ARCN1, RPL37, FAHD1, RPL10A, NPM3, LSM8, EIF4A3, DERL1, EIF2B1, MRPS7, CHTOP, HNRNPUL1, DYNC1H1, MT-ATP6, OLA1, LSM7, TXNRD1, H1-10, RPS5, STAU1, NHERF1, EXOSC4, XRN2, PSMC3, LGALS3BP, TFRC, SMARCD3, EIF3I, RPL39, PA2G4, XPO7, APMAP, MYH14, ERGIC1, CLUH, PXMP4, NDUFB10, NMD3, FTSJ3, RFC3, CSNK2A1, TATDN1, FAH, SRI, RPL12, RPS14, API5, CANX, CAPZB, PGRMC2, SSB, EIF5A, S100A13, YKT6, HDGFL2, H1-5, TLK2, BPNT1, GOT2, MAP4, PLIN3, BUD31, EWSR1, ELOC, BLVRB, GTF3C1, TUBA1B, FAM241B, RPL28, EEF1E1, PSMB2, CLIC4, RBM14, MRPL10, COX4I1, NONO, NACA, ETFA, PDCL3, PPA2, NASP, RALY, ATP1B1, RPL37A, ESYT2, FAF2, DYNC1I2, APRT, SPINT2, HSPA1B, CDC42, FLNA, YWHAQ, GMFB, TXN, RPLP0, GNL1, ARF3, DDT, TLE3, PACSIN2, NT5C2, FAU, EXOSC7, DBN1, UQCRC1, NDUFB11, POLR2A, SUGT1, MRPS33, PAK4, PTBP1, MAPK3, FBL, RPS7, STRAP, SNRPF, SYNGR2, NIPSNAP3A, PRMT1, H1-0, TMED7, EZR, DTYMK, TMEM70, DCTN2, EMC1, PRRC2C, RNH1, COX5B, RPL35A, S100A11, AKR1C1, CDK5, SFN, STRN3, UBL5, HTATIP2, BABAM2, DARS1, PRDX5, SRXN1, PGM2, HMGN2, ARPC5L, S100A14, PPIB, HECTD1, PPA1, JUP, EIF4B, MACROD1, HNRNPU, SF3A1, DKC1, PML, H2AC25, TTC9C, PYCR3, VPS35, TBCB, SULT2B1, DCTN1, TARDBP, SRSF1, DDX60, PPP2CB, PARD6B, SSR4, RAP1GDS1, SEC62, GSN, FAM120A, PHB2, AP3M1, SRSF6, SCYL1, YARS2, PRAF2, CCT8, EIF6, SERPINH1, NUCLEOLIN, GFPT1, IPO5, APOL2, ATG7, SEPTIN11, SF3B4, GSTM3, PYCARD, DDX1, PSMA2, ARFGAP2, GABARAPL2, ADK, P4HB, PSMB10, LRBA, PDXDC1, SEC61B, TUBA1A, L2HGDH, MYL12B, GDI1, CSK, AK2, CAP1, KHDRBS1, SAFB, FDFT1, WDR77, HDAC2, PIN4, RAB1A, GLOD4, CYB5R1, HEXIM1, GPR142, NOPCHAP1, TRIM21, RAB10, AHNAK, TEX264, PRPF19, DIAPH1, PSMD14, HADHA, PCSK4, TUFM, THUMPD1, CYB5R3, ARPC2, RPS25, SMC1A, TUBB4B, NUP85, M6PR, VPS29, PHF5A, PPME1, FAM162A, HARS1, MDH2, NACC2, NOP58, TXNDC17, DECR2, EIF3K, XPOT, NUTF2, UMPS, ZNF207, MMGT1, DUSP3, PSMD5, SLC25A4, BOP1, RPL10, ACTBL2, RPS6KB1, WARS1, PICALM, ALB, GYS1, UBE2T, HNRNPF, RAB1B, ADSL, TSN, IMPDH2, FEN1, VKORC1, NUP50, DSTN, TRIM33, MTA1, SEC22B, WDR1, AP1M2, EIF4H, ATXN10, CTPS1, PPP3CA, NANS, IFITM2, GIPC1, LONP1, WASHC5, RHOC, PPP1CA, RPL13A, AURKAIP1, RAB6A, WASHC4, PITRM1, PRDX2, EHD1, ESRP1, SBDS, GET3, NEDD8, RBM4, ST13, GTF2F1, SAR1A, AIFM1, TPD52L1, FBXO22, H2AC20, PEPD, UBE2S, PDCD6IP, HMGCS1, PCYT2, SDHA, C22orf31, STX4, EIF3B, SAMHD1, TCF25, RPP38, PSMD9, RARS1, UNC45A, SEC24A, ALDH4A1, NAA50, CTNNA1, ECI1, SCAMP2, HMGB1, CAD, ALDOA, PABPC1, PRDX3, RPS11, HSD17B10, PGAM5, SEC23A, RPS17, ACAA2, NSFL1C, ARF6, CSTB, RPL29, SEC61A1, CUL1, ENO1, ACP1, DCAF1, LRRFIP1, YTHDF2, SRPK2, UBR4, KPNB1, IDE, RPL23, SNRPB, MTPN, PCBD1, DDX5, SMARCC1, RTN3, TTLL12, GATAD2A, YIPF4, SEPTIN7, HNRNPM, DHX30, MRPL22, SNRNP200, VAPA, CCT3, ARPC1A, GART, YBX1, DNAJA2, ATP5F1B, OAS1, MMS19, HID1, ARHGEF5, CCT6A, GET4, PFKL, WDR82, BAG3, PFDN1, HNRNPK, SEC24C, RTRAF, RAB14, DHCR24, ATP2A3, MON2, FHOD1, TUBG1, TMED9, ADSS2, PSMD3, MBNL1, YWHAZ, PSME3, UQCRQ, TNPO2, SUCLG1, XPO5, KIF5B, DDX23, NDUFB4, PURA, ATXN2L, CYFIP1, PSMB9, LRPPRC, PGM1, H3-7, TRA2A, FAM50A, BLM, SLC7A5, CLPX, DNAJB1, MRPS28, HYOU1, ANXA5, AKT1, SNW1, ACBD3, SLC25A11, COPS6, PPIL3, PDHX, TMEM230, PDCD10, CCDC124, CYCS, ELOB, NHLRC2, RSL1D1, HADHB, SNRPD2, PSMB4, ATP5PB, ZMIZ1, OAS3, CRYZ, PRPF8, ARIH1, DHRS7, STARD10, COX17, DTD2, YARS1, PRPSAP2, NUDT16L1, MAGOHB, HINT1, PCNA, LYAR, SDF2L1, PSMD7, HACD3, USP32, CDK1, ACTB, MVP, DHX36, NQO1, SUMO2, CDK2, PMVK, COXFA4, HK2, MRPS27, CUL4B, BOLA1, H3-3A, KYNU, NIBAN2, SQSTM1, STAT4, CIAPIN1, LARP1, LRPAP1, TKT, ESYT1, LIMA1, SNRPE, GARS1, FDPS, GSPT1, PSMD11, DBR1, CDK18, RAB18, NUCKS1, TXNL1, ORMDL3, LASP1, EEF1A2, RPS4X, LMAN2, GSTO1, PPCS, MYBBP1A, PSMD2, STAT2, NDUFS6, DDX42, RUVBL2, ABCE1, ZHX2, RCC1, ZC3HAV1, TRIM28, MRPS5, RPS6KA2, IRF9, MGST1, DNAJA1, NAA15, CMBL, SEC16A, RRM2, SEPTIN2, PRDX4, UBE3A, CPSF6, TCP1, HP1BP3, CRKL, CTSC, PSMD4, XRCC5, PPP2R5D, TSLIG3B, VTA1, PGD, ERMP1, SRM, EIF3F, AIP, USP39, HUWE1, VCP, PGK1, MCMBP, MATR3, ARF5, GNB2, RPL36AL, OGT, BOLA2, ARMC6, FKBP1A, SCP2, ATP5MF, PAFAH1B1, RTF2, AGR2, GSR, ERGIC3, RPL36, GOT1, SAR1B, FBP2, RAB5C, NUMA1, SPTBN1, RCC2, DDB1, FUBP1, CNOT12, RPL9, EEF1A1, NRDC, TCOF1, ACACA, ERG28, UNG, SOD2, BCAS1, RAF1, INF2, METAP1, TPM3, CD2BP2, PGAM1, PNN, CNOT1, DNPH1, MRPL16, CKAP4, TECR, DPYSL2, PPM1B, TPT1, POLE3, SPPL2A, RPL8, RPS26, HK1, CARS1, PRPS1, NCAPD2, RPS21, PPIH, RPS15A, RRM1, TMEM258, MCCC2, SUMO1, ZMPSTE24, GANAB, PFAS, CSNK2B, PTPN11, NCAPH, SLC38A1, NCBP2, PPP6C, RPN1, RBX1, TRIR, ARL8A, PSMC4, TMEM109, NMT1, EML4, EIF4G1, THOC6, DHRS4, ITPA, POR, EEF1D, MCCC1, EEF1G, HNRNPUL2, COG5, NPEPL1, RPL22L1, SEC24B, CLN3, SSR1, PRPF31, DUSP23, DHTKD1, HNRNPA1, HNRNPH3, GNAS, PSMC6, LARS1, FLYWCH2, TPI1, TCEA1, IDH1, MRPS14, CYB5A, TMOD3, CDC37, UBE2D3, BTF3L4, PRPF3, BLMH, ANXA6, PHB1, ATP6V1F, DDX46, PCCA, UQCRC2, HSPB1, CSNK1A1, GPD2, USP10, EIF2S3, UBE2O, ANKRD39, ALDH6A1, MIF, CUL3, MAPK1, ARL2, RPS2, SRSF5, NDUFA8, G3BP1, BLVRA, AAMP, AHSA1, GLG1, MCM3, HDAC1, HSP90B1, POLR2H, PRKCD, REEP5, PITPNB, RNF213, ABCF1, HMGB3, CKS1B, SRP68, SFXN1, SLIRP, ITPK1, RDH11, CBX3, ALDH7A1, RNPEP, LDHA, SDHB, NDUFS7, USP8, MAP2K2, ATP6V1A, CAPZA2, GTF3C4, TBCD, SF3B6, UBE2M, DCAF8, DDX6, SEC23B, TAP2, UBE2N, CLTC, RPS19, CFL1, CMAS, TNPO3, MYOF, PSMB5, CRIP2, OAT, CAPZA1, VPS4B, LLPH, MARS1, CKMT1A, CD9, KPNA3, GDI2, PES1, SND1, PDS5A, LYRM7, ARPC1B, SRP54, ASMTL, CERS2, CNDP2, PRXL2A, LOC102724023, TLN1, TOP1, HDDC2, NAGK, CMPK1, RANBP1, HDGF, PFN2, DECR1, RACK1, TRMT10C, SNX6, SPCS3, TXNDC5, STAM2, SARNP, TPM4, SF3B3, MOV10, MARCHF5, LMNB1, AKR7A2, H1-3, DARS2, OAS2, UGDH, CHERP, DLAT, SF1, SSBP1, H2AZ2, GTF2I, RPL30, H2BC21, TM9SF2, BUB3, HSPA8, RPL22, TRAP1, TMPO, ARPC3, RAB8A, ATP5ME, PLD3, FKBP8, HDLBP, CTBP2, MOGS, PSMD6, RPS12, CHD4, RPS15, RPL11, SPTBN2, UBXN7, PDXK, PELP1, PDIA4, TM9SF4, ASS1, HCFC1, EIF3H, TLR7, CCAR2, LRRC47, ATL2, CALR, NDUFA6, ACADVL, COX6C, PPP2R2A, RPL5, PSMA1, PRKCSH, AFG3L2, NDUFV1, PRDX1, ARHGAP1, C11orf98, NPLOC4, DHX9, EIF2S1, DEK, SRSF3, IPO9, CTNND1, SLC67A1, TM9SF1, CCT4, RAP2A, STAT1, HNRNPL, HSP90AB1, DDX19B, TPD52L2, PMM2, ERO1A, PSMD1, CHMP3, PRKAR1A, RHOB, MEPCE, ARL6IP5, FARSB, SNRNP40, KIFBP, PTGES2, CORO1B, PRKDC, SF3A2, RBM10, LSM6, RTCB, DHX15, ATP5MG, U2AF2, LMNA, SMS, MCM7, PLRG1, PXN, HPRT1, IWS1, YWHAE, HMBS, WDR6, PARK7, DSP, SUB1, TSNAX, LMAN1, RNPS1, FASN, DENR, MDH1, HSPA9, EIF3L, DNLZ, ALKBH4, EIF1AX, SMC4, HNRNPDL, GEMIN5, EDF1, SF3B2, TMED2, RPS3A, COPB2, CD47, ESD, SLC44A2, SNX2, RUVBL1, RBM26, COPS4, CTSD, PFKM, WDR18, RABIF, ZFPL1, SAMM50, RABGGTB, NAA10, IDH3B, MRI1, HHLA1, RNF114, GRHPR, GPI, DNMT1, HSDL1, MESD, CLDN3, TXNDC12, NLN, PPIA, MRPL53, RPL31, UPF1, SEPTIN9, PCBP2, PAPSS1, PEX11B, TRMT112, LGALS3, ACTA1, PCBP1, COPB1, DUT, CLTA, PSMA3, ADH5, RAB7A, ME1, RPL15, CREB1, SLC19A1, PSMC5, ARHGDIA, GRPEL1, SLC25A3, LYSMD2, AHCY, LSS, RANBP2, VDAC1, HNRNPD, TRA2B, PRPF6, DHCR7, UBAP2L, CBR1, PYCR1, SMU1, SPTLC1, AP2B1, MCM2, SORD, RPL7L1, RAB5A, PPP1CC, SLC25A10, PYGB, ADNP, ERH, DDX54, ACAT1, G3BP2, UBL4A, HADH, SERBP1, RAB3GAP2, VCL, TMEM43, ANXA11, PDAP1, PHAX, FECH, ISOC1, FLNB, PTGES3, PEBP1, B2M, PIP4K2C, NUCB2, AP1G1, DLG1, NUDCD1, RPL4, GMPPB, NME1, NELFE, STT3A, GNPDA1, RIGI, BAG6, DDOST, EIF3D, DDB2, MGMT, DAD1, EPCAM, MCTS1, SRSF9, LCP1, CAND1, SNX5, RBM12, ATP5F1A, STUB1, MYDGF, PLAA, KTN1, DIS3, P4HA1, MCM6, TFG, KARS1, EFTUD2, HNRNPA0, SLC35B2, GMPR2, CERS6, COX7C, PSMB1, PPP2R5E, FKBP4, PKM, CPT1A, CSRP1, NADSYN1, ANP32E, HSPA1L, STRBP, UQCR10, CPSF7, MT-CO2, RPL34, MOB1B, CHMP4B, TARS1, COPA, SRRM1, ZW10, SART3, HPDL, HM13, SCAMP1, HNRNPC, GLUD1, SLC2A1, ATP6V1G1, SNRNP27, RAB21, GRSF1, PPT1, ILF2, RPN2, PGP, ILF3, GOSR1, CCT2, RPS6, FOXA1, SNRPD1, PCCB, EXOSC10, RAB11A, MAP2K1, CAPNS1, NUP153, MRTO4, IPO7, NDUFA9, EIF3CL, OCRL, HSPA5, DNAJC2, RPL27A, AP2S1, TBL2, HDHD3, PRDX6, FERMT2, SLC25A6, NOLC1, SGPP1, DLD, SMC3, EIF4A1, MAPRE1, PDIA6, EBP, IMMT, SF3B1, RAB2A, HINT2, CHORDC1, GGCT, SRP9, PGLS, RPF2, ATG3, RABL6, HSPD1, ALDH18A1, DBNL, MED4, CDK4, ACOT7, BRD3, ALDH1A3, S100P, IVD, RPS10, HMGN3, HGS, ADPGK, SELENBP1, MAT2B, PMPCB, SULT1A1, RFC2, BAX, PFKP, FUBP3, RPS27, ABCC11, SPR, ZC3H18, CBR3, RPL17, THRAP3, ATP2A2, RBM25, ACSS3, TK1, PFN1, PSMB6, UBE2L5, NSUN2, COPS2, PPP2R1A, H1-4, GNAI3, RAC1, POLR1C, COX5A, EBNA1BP2, PDIA3, GALK1, RRP1, VAMP8, LPP, FXYD3, UGGT1, PABPN1, GFM1, NDUFB9, ANXA2, RBMX, HCCS, HSP90AA1, MTA2, CD59, NCBP1, OTUD6B, RER1, PPP6R3, CMTR1, HAGH, SNRPB2, NUDC, TUSC3, VARS1, REEP6, GMPS, CSTF2, AIMP2, SLC16A11, FXR2, SHMT1, TNPO1, UBE2A, RBBP7, RPL23A, TSC22D4, RPS20, TIMCC, DYNLL2, USO1, VDAC2, LAP3, NUDT21, EEF1B2, EDC4, RAB25, RAN, PAICS, WDR5, GRN, UBE2I, APEH, SNU13, HBA1, CGN, GLRX3, RIDA, RPL7A, DDX3X, NOP2, PPP1CB, TPR, IARS2, PCYOX1, KLHDC4, SNRNP70, GAPVD1, TAGLN2, ACLY, NIPSNAP1, PRMT6, IFI35, SCAMP3, PLEC, TMEM33, PLS3, SURF4, PAFAH1B3, TMED10, BCCIP, MTREX, SDHC, CUTA, RBM39, PLEKHF2, GAPDH, TIPRL, PDHA1, TUBB, EXOSC2, CTNNB1, RBM3, TBCA, PCLAF, CCDC6, LUC7L2, NSF, MCM4, EML2, DDX21, SNX3, PFDN2, HINT3, ECHS1, PBK, UBE2V1, H2BC18, RPL24, EEF2, KHSRP, NT5DC1, TRNT1, OARD1, IDH2, HSPA4, TSG101, NOP16, MRPL20, DNPEP, ALDH9A1, MYO6, NUDT4, YWHAB, NR2C2AP, DNM2, ADRM1, METAP2, DAZAP1, IPO4, RPS8, G6PD, NME2, U2SURP, CPSF2, VASP, ATIC, CPNE3, AK1, APEX1, S100A9, IMPDH1, NDRG3, PSAT1, PCK2, ADISSP, NAP1L1, CCZ1B, ZYX, EIF3E, DDX39B, SRRT, THOP1, PSMD12, SF3A3, ABHD11, KDM1A, IST1, PTPN1, SHTN1, SET, OSTF1, ECPAS, GPS1, COMT, SLC25A1, NCKAP1, GCN1, RRP12, RAB3D, TSR1, ACO2, RPL13, CYC1, PRKACA, MLEC, SERPINB6, PTBP3, CD81, CTTN, GNB1, TRIP6, FAM91A1, TM9SF3, CSTF1, LANCL1, DAP3, NHERF2, STAT3, ABAT, CCT5, FTH1, CPSF1, VBP1, MAT2A, RELA, SEC11A, ATP6V1B2, PSPC1, CLINT1, HTT, SMARCA5, TMEM205, BTF3, COPG2, USP5, RHOA, PDHB, RAP1B, SHMT2, MYH9, PSME2, ACTG1, MAPK13, PSME1, STT3B, MOB4, ACTL6A, EIF4E, WDR12, GOLPH3L, ILKAP, PSMA4, SH3BGRL3, CDK9, SRRM2, PSMB7, NDUFS2, RHOG, MYO1C, CLPTM1, RRBP1, OGFR, MRPL2, THOC5, RPS9, RHEB, XRCC6, ACTR1A, CTCF, DYNLT1, SLC25A13, BCLAF1, USP14, ARFIP2, MAPK15, SRSF2, VMP1, MBOAT7, FUS, UFD1, BST2, PLPBP, GFUS, EMC8, S100A16, EIF2B4, TALDO1, RPL7, HDHD5, SYPL1, ATP1A1, AP2A1, ARL6IP1, RPL38, ARF4, KPNA2, THUMPD3, RBM22, CUL2, TMTC3, DCAF13, MTHFD1, PTPN23, CISD1, HMOX2, RPLP1, AHCYL1, DDX39A, COASY, RPS28, LTA4H, MUC1, RPL32, THEM6, CORO1C, LRRC59, ASNS, ERP44, ZC3H14, SNRPC, ASL, BCAP31, PPIL1, LYPLAL1, ATP5PO, ABHD14B, PSAP, RPS23, YY1, FARSA, DNAJC7, DYNC1LI1, HNRNPR, NAMPT, PSMD8, EIF2A, HACD2, NUP62, SEC13, NDRG1, TBCE, PSMA7, RPS3, CNBP, ANXA4, TBC1D1, PNP, HNRNPA2B1, MRPL47, PDCD5, NDUFC2, ALDOC, ATP5F1C, OTUB1, HSPB8, MYL6, LRATD2, NUDT5, PSMA6, ADAR, CAPRIN1, MRPS24, XPO1, PSMA5, PUS7, GTPBP4, IFI27, PTPA, HMGN4, C11orf68, RAB35, YWHAH, ARPP19, KIAA0825, ACTN1, LXN, EPPK1, UBA2, STAMBP, CLNS1A, DPM3, PHGDH, SLC3A2, PLP2, QARS1, ANP32B, EIF5B, PRPF4, SUPT16H, EIF3J, MATN4, TFAP2B, FKBP3, EIF3G, DLST, RPS18, PRMT5, EIF2AK2, ELAVL1, ZRANB2, ATP5MK, RPL14, DCXR, MAPK14, EIF2S2, KPNA5, ORMDL1, RBBP5, HNRNPA3, BID, RPL6, LAMTOR4, TWF1, DYNLRB2, MCAT, RPA2, IFIT3, UBE2L6, TAPBP, IQGAP1, HSPE1, SFPQ, ACTN4, IDI1, PAF1, YWHAG, SPCS2, PGRMC1, RO60, SARS1, TST, ALYREF, SEC31A, PLOD3, ANXA7, GRB2, HNRNPH1, SRP72, EIF4G2, SKP1, EPRS1, MIPEP, RPL19, RPL21, DDX17, CDK11A, ACTR3, SLC25A5, PCMT1, NOSIP, PUF60, MACROH2A1, SRSF11, DCTPP1, RAD23B, TRMT61A, CARM1, MARK2, RPSA, CARHSP1, UBA1, ACTR2, PPP1R2B, SRSF7, ACOT13, SLC25A23, HSD17B4, FANCI, H1-2, CCT7, VPS45, TOMM70, TES, GSS, ETFB, ARPC4, P2RX4, RPLP2, EXOSC3, EIF3A, NTMT1, AKR1C2, EIF5, S100A8, NRAS, U2AF1, PSMC2, RABGAP1, AMPD2, KEAP1, RPL35, CDC5L, DCPH1, SNRPD3, ETF1, CDH1, CSNK2A2, CYP51A1, PRPF40A, RPL18, GPD1L, SF3B5, ASF1B, IDH3A, SPTLC2, SAE1, OGDH, CKAP5, GLO1, TRIM25, GCSH, FLII, PPP4C, ANP32A, ARPC5

Column: SC-013-D2SC02353A-s001.xlsx-Table_S7-Unnamed_1
Genes (23): BAX, PSMA4, PSMC2, CBS, PSMC4, HADHA, NUP85, MT-ND4, ANXA11, P4HA1, RAB1A, HTT, RTN3, PSMB9, PSMC3, ECHS1, SDHA, ADRM1, GNAS, ALDH7A1, ACADVL, OAT, PSMD9
